Source: Rummagene, which extracts columns of genes from supplementary tables. Genes are given as human symbols even where the study used another organism, and not in the table's order.

Genes (13): ABCA8, ADH1B, CD36, COL11A1, ECRG4, FOSB, MME, NTRK2, OGN, RBP4, RRM2, SCARA5, TOP2A
Column: ijmm-35-03-0664.nxml--Gene
Caption: to the centralities of the top five ranked genes was represented, as listed in **Table III**  Centralities based analysis and the values of the top five ranked genesCDK1BIRC5CCNA2CCNB1KIAA0101

Genes (13): CAVIN2, CHRDL1, COL10A1, CXCL2, FABP4, GPD1, LPL, MAMDC2, NUSAP1, PDK4, PLIN4, S100P, ZBTB16
Column: ijmm-35-03-0664.nxml--Gene_1
Caption: to the centralities of the top five ranked genes was represented, as listed in **Table III**  Centralities based analysis and the values of the top five ranked genesCDK1BIRC5CCNA2CCNB1KIAA0101

Genes (12): ACKR1, ADAMTS5, ANLN, CDO1, GHR, GPC3, HOXA5, IGF1, INHBA, LYVE1, PRC1, SEMA3G
Column: ijmm-35-03-0664.nxml--Gene_2
Caption: to the centralities of the top five ranked genes was represented, as listed in **Table III**  Centralities based analysis and the values of the top five ranked genesCDK1BIRC5CCNA2CCNB1KIAA0101

Genes (12): CDK1, CEP55, DTL, EBF1, GINS1, LEPR, LIFR, LMOD1, MAOA, SORBS1, TF, TIMP4
Column: ijmm-35-03-0664.nxml--Gene_3
Caption: to the centralities of the top five ranked genes was represented, as listed in **Table III**  Centralities based analysis and the values of the top five ranked genesCDK1BIRC5CCNA2CCNB1KIAA0101

Genes (5): BIRC5, CCNA2, CDK1, PRC1, TOP2A
Column: ijmm-35-03-0664.nxml--Terms
Caption: to the centralities of the top five ranked genes was represented, as listed in **Table III**  Centralities based analysis and the values of the top five ranked genesCDK1BIRC5CCNA2CCNB1KIAA0101

Genes (5): BIRC5, CDK1, CKS2, EGFR, FOS
Column: ijmm-35-03-0664.nxml--Terms_1
Caption: to the centralities of the top five ranked genes was represented, as listed in **Table III**  Centralities based analysis and the values of the top five ranked genesCDK1BIRC5CCNA2CCNB1KIAA0101

Genes (5): BIRC5, CDK1, EGFR, FOS, FOXO1
Column: ijmm-35-03-0664.nxml--Terms_2
Caption: to the centralities of the top five ranked genes was represented, as listed in **Table III**  Centralities based analysis and the values of the top five ranked genesCDK1BIRC5CCNA2CCNB1KIAA0101

Genes (5): BIRC5, CCNA2, CCNB1, CDK1, PCLAF
Column: ijmm-35-03-0664.nxml--Terms_3
Caption: to the centralities of the top five ranked genes was represented, as listed in **Table III**  Centralities based analysis and the values of the top five ranked genesCDK1BIRC5CCNA2CCNB1KIAA0101

Paper: PMC4314413
